Gene lists read by software from the paper's tables and supplementary files (Rummagene). Names were converted to human gene symbols, whatever the organism studied; row order is not kept.

Genes (44): A2M, ACTA2, APOBEC3H, BRD2, C1R, CCL25, CD274, CD300LF, CD70, CDS1, CHI3L2, CORO2A, CYBRD1, CYRIA, DDO, EGF, EHD3, EIF4E3, ELFN2, EPHB3, ERVH48-1, FDXR, FGD2, GJA5, HLA-DPB1, IFI44L, INPP1, ITGAL, LIF, MAGED4, MGAT3, MYO1F, NAPRT, PHLDA3, PLK2, PLXDC1, SIK1, SLC2A5, SRGN, TMT1A, TNFSF9, TP53INP1, ZMAT3, ZNF385A
Column: DataSheet_1.docx-1-Upregulated_by_Ato
Caption: Atovaquone on REH cells was investigated first. We found that at IC50 concentration ( **Supplementary Figure 1A**)  Click here for additional data file

Genes (40): ANO2, ANPEP, APCDD1, ARHGEF28, ARRDC4, ATOH8, B3GALNT2, BEST1, BFAR, CCN2, CDR2, CEBPB, CH25H, COLGALT2, DDIT4, FOS, GABRR2, GBA3, GDAP1L1, H1-0, H2BC9, INHBE, IQCH, JUN, KLF2, LPAR4, LRRC14B, MRC1, NOP9, PINX1, PPP1R15A, PTEN, PTPRK, SERINC2, TLR7, TRPC4, TSC22D3, TXNIP, UNC5B, VEGFA
Column: DataSheet_1.docx-1-Downregulated_by_Ato
Caption: Atovaquone on REH cells was investigated first. We found that at IC50 concentration ( **Supplementary Figure 1A**)  Click here for additional data file

Paper: PMC8005808
